Gene lists read by software from the paper's tables and supplementary files (Rummagene). Names were converted to human gene symbols, whatever the organism studied; row order is not kept.

Genes (138): EXOSC4 RRS1 PUM3 RPL29 DHX15 DIS3 NHP2 EXOSC3 NOP14 LRP1 WDR36 UTP15 RRP8 RPL30 RPL23A EXOSC6 RPLP0 TMA16 BUD23 RPS12 UTP23 POP5 SRFBP1 SURF6 EXOSC7 NOP9 RPS3 EXOSC1 RCL1 NOP56 DCLRE1A NSA2 HEATR1 DHX16 BMS1 SLX9 RPS27A NOP2 RRP36 NOP16 IMP4 RPL35A PEX5 URB1 TBL3 RRP1 RPS5 WDR12 DNTTIP2 RPL3 EXOSC9 PES1 RPL28 RPF1 RPL18A RPL32 RIOK2 REXO4 PAK1IP1 NOP53 POP4 PPAN RPL38 RPS20 KRI1 NOP10 UTP20 RPLP1 NIP7 MRTO4 NGDN RPS15 TSR1 EMG1 RASL10B LTV1 RPL37A DKC1 UTP6 DDX52 IMP3 PWP1 UTP11 PWP2 HAS1 NOL6 FPR3 EXOSC8 RBM28 RPL27A RPS2 EBNA1BP2 NOB1 UTP18 MPHOSPH10 SNU13 DDX47 RPH3AL UTP3 WDR46 PDCD11 POP1 RRP15 MAK16 URB2 AATF NOP58 GAR1 NSMCE3 RPL13A RSL1D1 FCF1 RPL10 UTP25 PNO1 RPL36A SCARF2 GRWD1 FAF1 RPS13 RPL5 SOFU1 EXOSC5 RRP12 RPF2 RSL24D1 GFM1 KRR1 POP7 GTPBP4 UTP4 RRP9 EXOSC10 ESF1 MBD5 LSG1 WDR43 RPL7A
Column: supp_062695.117_Supplemental_Dataset1.xlsx-RSAF-Sample; supp_062695.117_Supplemental_Dataset1.xlsx-SCPHR-Sample
Caption: Supplemental Material

Paper: PMC5689012
